Paper: PMC11093614 (part 3 of 3)
Gene lists read by software from the paper's tables and supplementary files (Rummagene). Names were converted to human gene symbols, whatever the organism studied; row order is not kept.

Column: jci-134-176709-s026.xlsx-Fig_7B_2-Unnamed_0
Genes (2124): AADAT, ABCA1, ABCA12, ABCC1, ABCC4, ABCC5, ABCG1, ABCG2, ABHD12, ABHD14B, ABHD17C, ABHD18, ABHD2, ABHD3, ABLIM1, ABRAXAS1, ABTB1, ABTB2, ACAA1, ACAA2, ACACA, ACAD8, ACAT2, ACBD4, ACKR3, ACOX3, ACP3, ACSF2, ACSL3, ACSM1, ACSM3, ACTA2, ACTR3, ADAM23, ADAM9, ADAMTS5, ADAMTS7, ADAMTSL4, ADAP1, ADARB1, ADCY1, ADCY7, ADD3, ADGRG6, ADGRL2, ADGRV1, ADH1C, ADORA2B, ADPGK, ADPRM, ADRA1A, ADRA2A, ADRA2C, ADRB1, AFAP1L2, AFF3, AGAP4, AGO4, AGR2, AGT, AGTRAP, AHNAK, AHNAK2, AIDA, AJUBA, AK4, AKAP1, AKAP12, ALB, ALCAM, ALDH1A3, ALDH3B1, ALDH3B2, ALDH4A1, ALPK2, ALPK3, ALX4, AMIGO1, AMIGO2, AMN1, AMOTL2, ANK1, ANKH, ANKRD13A, ANKRD16, ANKRD29, ANKRD31, ANKRD37, ANKRD6, ANKS1B, ANLN, ANTXR1, ANXA9, AP1B1, APBA1, APBB1, APBB2, APC2, APIP, APLF, APLN, APOBEC3B, APOD, APOF, APOL3, APPBP2, ARHGAP11A, ARHGAP11A-SCG5, ARHGAP20, ARHGAP27, ARHGAP29, ARHGAP32, ARHGAP42, ARHGAP6, ARHGEF17, ARHGEF2, ARHGEF3, ARHGEF39, ARHGEF40, ARID5B, ARL15, ARL4A, ARL4C, ARL6IP5, ARMC9, ARNT2, ARSG, ASAP2, ASF1B, ASIC1, ASPM, ASPNAT, ASRGL1, ASZ1, ATAD2, ATAD5, ATG101, ATG16L2, ATG3, ATP10A, ATP11A, ATP11C, ATP1A1, ATP1B1, ATP2A3, ATP2B1, ATP8A1, ATRNL1, ATXN1, ATXN7L1, ATXN7L2, AUNIP, AURKA, AURKB, AZGP1, B2M, B3GALNT2, B3GALT4, B4GALNT3, B4GALT1, BAHCC1, BARD1, BAZ2B, BBC3, BBS4, BBS9, BCAP29, BCHE, BDH2, BEGAIN, BEND4, BEND7, BEST1, BEST4, BHLHA15, BHLHE40, BICD2, BID, BIRC3, BIRC5, BLM, BLNK, BLOC1S6, BMERB1, BMF, BMP1, BMP8A, BMPR1A, BMPR1B, BMX, BNIP3, BRCA1, BRCA2, BRIP1, BROX, BRSK1, BTG1, BTN2A2, BUB1, BUB1B, BUB1B-PAK6, C11orf65, C12orf76, C14orf132, C14orf93, C16orf89, C1QTNF3, C1QTNF6, C1R, C1orf116, C1orf21, C1orf226, C1orf53, C2, C2orf15, C2orf76, C2orf81, C3orf52, C5orf34, C6orf132, C8orf44-SGK3, C9orf152, C9orf43, CAB39L, CABLES1, CACHD1, CACNA1D, CACNA1G, CACNA2D2, CACNB2, CACNG4, CADM2, CADPS2, CALCOCO1, CALCRL, CALU, CAMK1D, CAMK2N1, CAMKK2, CAMLG, CANT1, CAPN13, CAPRIN2, CAPS2, CAPZA2, CAPZB, CARF, CARHSP1, CARMIL1, CARNS1, CASTOR1, CAVIN1, CBARP, CBLL1, CBLN2, CCDC14, CCDC141, CCDC15, CCDC163, CCDC18, CCDC184, CCDC30, CCDC59, CCDC69, CCDC80, CCDC82, CCDC83, CCDC86, CCDC87, CCDC88B, CCDC93, CCM2, CCN3, CCNA2, CCNB1, CCNB2, CCNE2, CCNF, CCNG2, CCT6B, CD24, CD302, CD320, CD82, CD83, CD9, CDC14B, CDC20, CDC25A, CDC25B, CDC25C, CDC42BPA, CDC42EP2, CDC42EP3, CDC45, CDC6, CDC7, CDCA2, CDCA3, CDCA4, CDCA5, CDCA7, CDCA8, CDH18, CDH24, CDH26, CDK1, CDK2, CDK3, CDK6, CDK8, CDKL5, CDKN1A, CDKN2C, CDKN2D, CDKN3, CDNF, CDON, CDR2L, CDT1, CDYL2, CEBPD, CEL, CELSR2, CEND1, CENPA, CENPE, CENPF, CENPH, CENPI, CENPK, CENPL, CENPM, CENPN, CENPO, CENPP, CENPU, CENPW, CENPX, CEP126, CEP128, CEP152, CEP295NL, CEP55, CEP68, CERK, CFAP221, CFAP251, CFAP43, CFAP70, CFAP92, CHAF1A, CHAF1B, CHD6, CHEK1, CHKA, CHRDL1, CHRNA2, CHRNA7, CHST11, CHST15, CHST2, CHTF18, CIP2A, CIRBP, CIT, CKAP2, CKAP2L, CKB, CKS1B, CKS2, CLCN4, CLCN5, CLDN4, CLDN8, CLEC7A, CLGN, CLIP2, CLN6, CLSPN, CLSTN3, CLU, CLUL1, CLYBL, CMC2, CNDP2, CNGA1, CNIH3, CNKSR2, CNKSR3, CNNM2, CNPY3, CNTLN, CNTN2, CNTN3, CNTN5, CNTNAP2, CNTNAP3, CNTNAP4, COBL, COL12A1, COL18A1, COL23A1, COL26A1, COL27A1, COL3A1, COL5A1, COL5A2, COL9A2, COL9A3, COLEC12, COLQ, COPRS, CORO2A, COTL1, COX18, CPAP, CPEB3, CPNE3, CPT1C, CRAT, CREB3L2, CREB3L4, CREB5, CREBRF, CREBZF, CRIM1, CRISPLD2, CROT, CRYBG1, CRYBG2, CSAD, CSGALNACT1, CSMD1, CSRNP3, CTBP1, CTC1, CTIF, CTNNA2, CTNNA3, CTSH, CTSV, CTTNBP2, CTTNBP2NL, CUX2, CYB561A3, CYB5A, CYFIP2, CYP11A1, CYP2C9, CYP2U1, CYP3A5, CYRIA, CYSRT1, CYTH1, CYTH3, DAB1, DACH1, DAPK1, DAPK2, DBF4, DBI, DCAF6, DCBLD2, DCLRE1B, DCST2, DDC, DDIAS, DDIT3, DDR1, DDX18, DDX39A, DDX53, DEF6, DEFB132, DEGS1, DEGS2, DENND1B, DENND2B, DENND2C, DENND3, DENND5B, DEPDC1, DEPDC1B, DET1, DGKH, DHCR24, DHFR, DHRS2, DIAPH3, DIO1, DIPK1B, DIPK2A, DIPK2B, DIXDC1, DLG2, DLGAP5, DLX3, DNA2, DNAAF11, DNAAF19, DNAAF9, DNAH1, DNAH2, DNAH8, DNAI4, DNAI7, DNAJB4, DNAJB9, DNAJC12, DNAJC18, DNAJC27, DNASE1L2, DNASE2B, DNM1L, DNM3, DOC2A, DOCK8, DOK1, DPP4, DPYSL2, DPYSL3, DRAM1, DSCC1, DSEL, DSN1, DTL, DTNA, DTX2, DTX3, DUS4L-BCAP29, DUSP1, DUSP16, DUSP2, DUSP4, DUSP5, DUSP8, DYRK3, DZIP3, E2F1, E2F2, E2F7, E2F8, EAF2, EBP, ECI1, ECI2, ECT2, EDEM3, EDN2, EEIG2, EFCAB12, EFCAB6, EFHC2, EFL1, EFNA3, EFNA5, EFNB2, EFNB3, EFR3B, EGFR, EGLN3, EHF, EHHADH, EIF1B, EIF4E3, ELF3, ELFN2, ELK4, ELL2, ELOVL2, ELOVL5, ELOVL7, ELP4, EME1, EME2, EML1, EML6, EMP1, EMP2, ENDOD1, ENGASE, ENO2, ENPP4, ENPP5, ENTPD3, ENTREP1, ENTREP2, EPB41L4A, EPDR1, EPHA1, EPHA2, EPHA6, EPHA7, EPM2A, EPN2, EPS15, EPS8, ERAP1, ERBB2, ERBB4, ERBIN, ERCC6L, ERICH2, ERLIN2, ERMAP, ERN1, ERO1A, ERRFI1, ERV3-1, ERVK3-1, ESCO2, ESPL1, ESRRG, ETNPPL, EXO1, EXPH5, EXTL1, EXTL2, EZH2, F2RL1, F5, F8, FAAP24, FADS1, FADS2, FAHD2B, FAM110B, FAM110C, FAM111B, FAM13C, FAM151B, FAM161B, FAM169A, FAM174A, FAM174B, FAM177B, FAM187A, FAM217B, FAM222B, FAM227A, FAM229B, FAM234B, FAM241A, FAM43A, FAM78A, FANCA, FANCB, FANCD2, FANCE, FANCG, FANCI, FAS, FAT1, FAXC, FAXDC2, FBLIM1, FBN1, FBXL7, FBXO15, FBXO2, FBXO24, FBXO30, FBXO32, FBXO44, FBXO5, FDFT1, FDX1, FDXR, FECH, FEN1, FFAR2, FGD4, FGF13, FGFR3, FHDC1, FICD, FKBP5, FKBP9, FKTN, FLT3, FMO5, FN1, FOLH1, FOXD4, FOXM1, FOXO6, FRAS1, FRK, FRMD5, FRMD6, FRMPD1, FRMPD2, FRYL, FSBP, FSCN1, FSD1, FSD1L, FUT8, FXYD3, FYN, FYRD1, FZD1, FZD2, FZD3, FZD4, FZD5, FZD8, GAB1, GAB2, GABBR1, GABRG3, GADD45B, GADD45G, GALNT10, GALNT14, GALNT2, GALNT3, GALNT7, GAREM1, GARNL3, GAS2L1, GAS2L3, GASK1B, GBP2, GCA, GCFC2, GCG, GDF15, GDF9, GFM1, GGCT, GGT7, GHR, GINS1, GINS2, GINS3, GINS4, GJD3, GLB1L2, GLI3, GLIPR1L2, GLIPR2, GLIS2, GLMP, GLRX, GLRX2, GLS2, GLUD1, GLUD2, GLYATL1, GMNN, GMPPB, GNB4, GNMT, GOLGA4, GOLGA6L9, GOLGA8B, GOLGB1, GOLPH3, GPC6, GPD1L, GPR146, GPR155, GPR158, GPR160, GPR63, GPRIN1, GPRIN2, GPSM2, GPT2, GRAMD1C, GRB10, GRB14, GREB1, GRHL2, GRIK1, GRIK2, GRIN2C, GRIN3A, GSAP, GSC, GSDMD, GSDME, GSR, GTSE1, GUCY1A1, GVQW3, H2AC15, H2AC25, H2AX, H2AZ1, H2BC18, H3C6, HAP1, HAS3, HASPIN, HAUS8, HEBP2, HEG1, HELLS, HEPACAM, HERC3, HERC5, HERC6, HERPUD1, HES2, HES6, HEY1, HGD, HIBADH, HIPK2, HJURP, HK1, HK2, HLA-DMA, HLA-DQB1, HLA-E, HMGB2, HMGCR, HMGCS1, HMGCS2, HMGXB3, HMMR, HNF4G, HOMER2, HOXA10, HOXC12, HOXC13, HOXC5, HOXC9, HPGD, HROB, HS3ST1, HS3ST3B1, HS6ST2, HSPA1L, HSPA4L, HTRA1, ID3, IDH1, IDI1, IER5L, IFI27L2, IFIH1, IFIT5, IFT80, IGF1, IGF1R, IGFBP5, IGFLR1, IGIP, IGSF3, IGSF9B, IKZF2, IKZF3, IKZF4, IL17RD, IL1RAP, IL1RAPL1, IL1RN, IL27RA, IL36RN, IL4R, IL6R, IL6ST, IMPA2, IMPDH1, INCENP, ING2, INHBB, INHBC, INPP4B, INPP5J, INSIG1, INSIG2, INTS6L, IPO8, IQCN, IQGAP2, IQGAP3, IQUB, IRF1, IRF2BPL, IRF6, IRS1, IRS2, IRX5, ISG20, ISL2, ISM2, ITGA2, ITGA3, ITGA5, ITGAV, ITGB4, ITPKC, ITPR1, JAM3, JCAD, JMJD1C, JPH1, JPT2, JSRP1, KALRN, KATNAL2, KBTBD11, KCND2, KCND3, KCNG1, KCNG3, KCNH3, KCNH8, KCNIP3, KCNK5, KCNMA1, KCNN2, KCNQ5, KCNS3, KCNU1, KCP, KCTD21, KCTD3, KCTD9, KDELR2, KDM5B, KDM6A, KICS2, KIF11, KIF12, KIF14, KIF15, KIF18B, KIF20A, KIF20B, KIF22, KIF23, KIF24, KIF27, KIF2C, KIF4A, KIF5B, KIFC1, KITLG, KLC4, KLF15, KLF4, KLF5, KLF6, KLHL13, KLHL24, KLHL29, KLHL32, KLHL35, KLHL36, KLK15, KLK2, KLK3, KLK4, KLLN, KMT5A, KNDC1, KNL1, KNSTRN, KNTC1, KPNA2, KRABD2, KRT18, KRT19, KRT6C, KRT8, KRT80, KSR2, L3MBTL3, LACTB2, LAD1, LAMA1, LAMB1, LAMC1, LAPTM4B, LASP1, LAT2, LCA5, LCA5L, LCP1, LDAF1, LDHA, LDLR, LDLRAD3, LDLRAD4, LEF1, LFNG, LGALS3BP, LGALS8, LGI2, LHFPL2, LHX4, LHX9, LIF, LIFR, LIG1, LIMCH1, LIMD2, LIMS1, LIN7B, LINGO3, LMAN1, LMNB1, LMTK1, LMX1B, LNX2, LOC124902694, LOC728743, LONRF1, LOX, LPAR3, LPCAT4, LPXN, LRATD1, LRCH1, LRIG1, LRIG3, LRP1, LRP6, LRRC3, LRRC31, LRRC37A3, LRRC37B, LRRC49, LRRC59, LRRC7, LRRC73, LRRC75A, LRRC8A, LRRFIP2, LRRK1, LRRN1, LRRTM4, LSS, LTBP1, LTBP2, LTC4S, LTN1, LUZP2, LYPLA2, LYPLAL1, LYST, LZTS3, MACIR, MAD2L1, MAF, MAFB, MAGI3, MAK, MALT1, MAML2, MAN1A1, MANBA, MANEA, MAOA, MAP1A, MAP3K12, MAP3K6, MAP3K8, MAP7D1, MAP7D2, MAP9, MAPK4, MAPK6, MAPRE2, MAPT, MARCHF1, MARF1, MARK1, MARVELD2, MAST1, MAST4, MASTL, MATCAP2, MAZ, MBD5, MBNL2, MBOAT2, MCAM, MCC, MCM10, MCM2, MCM3, MCM4, MCM5, MCM6, MCM7, MCM8, MCTP1, MDC1, MDGA1, MEAF6, MED12L, MEF2A, MEGF6, MELK, MERTK, MESP1, MET, METRNL, METTL15, METTL25, MEX3A, MFSD6, MGAT4A, MICAL1, MICAL2, MICOS10, MICOS10-NBL1, MID1, MIDN, MIGA1, MINAR1, MIPEP, MIS18BP1, MKI67, MLPH, MMP11, MMP16, MMP24, MMS22L, MMUT, MND1, MNMIP1, MNS1, MOCOS, MOGAT2, MORC4, MORN3, MPC2, MPHOSPH9, MPP1, MPZL1, MPZL2, MR1, MREG, MRNIP, MRPS18A, MSH6, MSRB3, MST1, MSX2, MTARC1, MTCL1, MTERF2, MTFP1, MTFR2, MTMR9, MTOR, MTRFR, MTURN, MUC20, MVB12B, MX1, MXI1, MXRA8, MYBL1, MYBL2, MYBPC1, MYCBP2, MYEF2, MYH10, MYLK, MYO1B, MYO5B, MYOF, MYOZ1, MYRF, MYRIP, MYT1, MZT2A, N4BP3, NAAA, NAALAD2, NAB1, NABP1, NANOS1, NANS, NAP1L2, NAP1L3, NAPEPLD, NAT1, NATD1, NAV3, NBEA, NBL1, NBPF9, NCAM2, NCAPD2, NCAPD3, NCAPG, NCAPG2, NCAPH, NCKAP5L, NCOA2, NCOA3, NCOA7, NDC80, NDFIP2, NDRG1, NDUFAF4, NDUFB4, NEB, NEBL, NEDD4L, NEIL1, NEIL3, NEK2, NEMP1, NETO1, NEURL1B, NFAT5, NFATC1, NFATC2, NFATC4, NFIB, NFKB1, NFKBIA, NFKBIZ, NGLY1, NHERF2, NIPAL1, NIPAL2, NIPSNAP3A, NIPSNAP3B, NKD2, NKX3-1, NKX3-2, NNT, NOSTRIN, NOTCH3, NOVA1, NOX5, NOXA1, NPAS1, NPC1, NPPC, NPTN, NR1D2, NR2F1, NR4A1, NR4A2, NRG3, NRGN, NRP1, NRXN1, NSG1, NSMAF, NT5DC3, NTAQ1, NTNG1, NUAK1, NUAK2, NUDT15, NUDT8, NUF2, NUSAP1, NUTM2D, NVL, NWD1, NXN, OAS3, OCLN, ODAD3, ODAD4, ODC1, ODF2L, OGDHL, OGFRL1, OIP5, OLFM2, OPRK1, OPTN, ORAI2, ORC1, ORC5, ORC6, OSBPL10, OSR2, OTUD7B, OTULIN, OTULINL, OVGP1, OVOL1, P2RX7, P3R3URF-PIK3R3, P4HTM, PABPC5, PACRG, PACS1, PACSIN1, PACSIN2, PAG1, PAK1, PAK1IP1, PAK2, PAK6, PALM2AKAP2, PALMD, PAM, PAN3, PAQR4, PARM1, PARP8, PARPBP, PARVA, PARVG, PASK, PATZ1, PAWR, PAX1, PBK, PBX1, PBXIP1, PCBD2, PCDH1, PCDH11X, PCDH11Y, PCDHB10, PCDHB11, PCDHB14, PCDHB8, PCDHGA12, PCED1B, PCGF2, PCLAF, PCNA, PCOLCE, PCTP, PCYT2, PDE1A, PDE4D, PDE9A, PDGFRL, PDHX, PDIA5, PDIK1L, PDK2, PDLIM2, PDLIM5, PDS5B, PDZD2, PDZRN3, PEA15, PELI2, PER1, PEX10, PFKFB2, PGAP1, PGC, PGGHG, PGM2, PGM2L1, PGM5, PGP, PGPEP1, PGRMC2, PHC1, PHF12, PHF21A, PHF3, PHF8, PHLDA1, PHLDB2, PIF1, PIGA, PIGN, PIGZ, PIK3AP1, PIK3IP1, PIK3R3, PIK3R5, PIMREG, PITHD1, PITX1, PKIB, PKIG, PKMYT1, PKNOX2, PKP1, PLA1A, PLA2G2A, PLA2G4E, PLA2G4F, PLA2G5, PLCB4, PLCD3, PLCH1, PLCH2, PLCXD2, PLD1, PLEKHA2, PLEKHB2, PLEKHD1, PLEKHF1, PLEKHF2, PLEKHG4, PLEKHG5, PLK1, PLK2, PLK3, PLK4, PLOD2, PLPP1, PLPP2, PLPP5, PLPP6, PLPPR1, PLS1, PLXDC1, PLXDC2, PLXND1, PMAIP1, PMEPA1, PMS2, PNKD, PNLIP, PNMA1, PNMA3, PNMA6A, POC1A, POLA1, POLA2, POLD1, POLD3, POLE2, POLQ, POP1, POTEF, POU2AF3, POU2F1, POU2F3, POU3F2, PPFIBP1, PPFIBP2, PPIF, PPM1D, PPM1H, PPP1R14C, PPP1R3D, PPP1R9A, PPP2CB, PPP2R2A, PPP2R2C, PRAC1, PRAG1, PRC1, PRDX6, PREX2, PRIM1, PRIM2, PRKAA1, PRKAA2, PRKAR1B, PRKCA, PRKCD, PRKCH, PRKD1, PRKG2, PRKN, PROB1, PROCR, PRPS1, PRR11, PRR36, PRRG4, PRRT2, PRRT3, PRSS16, PRSS23, PRSS27, PRUNE2, PSD3, PSMA6, PSMC3IP, PSRC1, PTBP2, PTEN, PTGER4, PTGS1, PTHLH, PTK2B, PTK6, PTPN14, PTPN18, PTPN21, PTPN9, PTPRB, PTPRE, PTPRJ, PTPRK, PTPRM, PTPRN2, PTPRR, PTTG1, PURA, PUS10, PYROXD2, RAB27A, RAB27B, RAB29, RAB30, RAB36, RAB37, RAB39B, RAB3B, RAB4A, RAB6B, RABL3, RACGAP1, RAD51, RAD51AP1, RAD54B, RAD54L, RAI2, RALBP1, RALGPS1, RAMAC, RAP2B, RAPGEF5, RARA, RARB, RASL10B, RASSF2, RASSF3, RASSF5, RASSF8, RBBP7, RBM24, RBP5, RCBTB1, RCOR2, RDH10, RDX, RECQL4, REEP1, REEP4, RELCH, RELL1, RELN, REPS2, REXO5, RFC2, RFC3, RFC4, RFC5, RFX3, RFX6, RGL1, RGS10, RGS4, RHOBTB2, RHOU, RIGI, RIMS1, RIMS4, RINL, RMDN1, RMI2, RNASEH2A, RNF128, RNF180, RNF182, RNF19A, RNF208, RNF214, RNF217, RNF32, RNF34, RNF43, RNFT2, ROR2, RPS6KA3, RPS6KL1, RRAS, RREB1, RRM1, RRM2, RSF1, RTKN2, RTN4RL1, RTN4RL2, RUMY1, RUMY2, RUMY3, RUMY4, RUNX2, RUSC1, S100A10, S100A11, SACK1D, SACS, SALL2, SAMD14, SAMD15, SAMD4A, SAMD8, SAP30, SAPCD2, SASH1, SASS6, SAT1, SATB2, SBF2, SC5D, SCAI, SCAMP5, SCAP, SCD5, SCNN1D, SCUBE1, SCUBE2, SDC2, SDC4, SDF2L1, SDK1, SDK2, SEC11C, SEC14L2, SEC24D, SEC31B, SELENBP1, SELENOP, SEMA3B, SEMA6A, SEMA6B, SEMA6C, SEMA6D, SEMA7A, SEPSECS, SEPTIN6, SERAC1, SERINC3, SERINC5, SERPINB5, SERPIND1, SERPINE2, SERPINI1, SESN1, SESN3, SETBP1, SFXN5, SGK1, SGK3, SGO1, SGO2, SGPP2, SGTB, SH3BGRL2, SH3BP5, SH3PXD2A, SH3RF1, SHC3, SHC4, SHCBP1, SHMT1, SHROOM2, SHROOM3, SI, SIAH2, SIPA1L1, SKA1, SKA3, SLC12A2, SLC12A6, SLC13A3, SLC15A2, SLC16A3, SLC16A6, SLC18B1, SLC19A2, SLC1A4, SLC1A5, SLC22A15, SLC22A3, SLC24A1, SLC25A13, SLC25A20, SLC25A33, SLC25A35, SLC25A37, SLC26A1, SLC26A2, SLC26A3, SLC29A2, SLC2A1, SLC2A11, SLC2A12, SLC2A3, SLC30A10, SLC30A4, SLC35A5, SLC35F1, SLC35F2, SLC36A4, SLC37A4, SLC38A3, SLC38A4, SLC38A9, SLC39A10, SLC40A1, SLC41A1, SLC41A2, SLC43A1, SLC44A1, SLC44A5, SLC45A3, SLC4A11, SLC4A4, SLC60A1, SLC66A1, SLC6A11, SLC6A19, SLC6A20, SLC7A2, SLC7A5, SLC7A8, SLC9A7, SLC9B1, SLF1, SLFN5, SLIT1, SLITRK3, SMAD1, SMAD3, SMAD9, SMAGP, SMARCD3, SMC2, SMC4, SMCO4, SMIM10L2A, SMIM13, SMOC2, SMPD2, SMPD3, SMPD4, SMS, SNAI2, SNRK, SNX21, SNX22, SNX25, SOAT1, SOBP, SOCS2, SORBS1, SORBS3, SORD, SORL1, SOWAHB, SOX8, SOX9, SP6, SP9, SPACA9, SPAG1, SPAG5, SPART, SPATA13, SPATA18, SPATA6, SPATS2L, SPC24, SPC25, SPCS3, SPDEF, SPDL1, SPDYA, SPECC1L, SPEF2, SPIN3, SPOCK1, SPOCK2, SPRED3, SPRING1, SPRY4, SPRYD7, SPSB1, SPTAN1, SPTBN1, SPTBN5, SPTLC3, SQOR, SRCIN1, SRD5A1, SRGAP3, SSBP2, SSR3, SSTR5, ST3GAL1, ST3GAL5, ST6GALNAC1, ST6GALNAC4, ST7, ST8SIA4, STAC, STARD13, STARD3NL, STARD9, STEAP4, STIL, STK17B, STK3, STK32A, STK38L, STK39, STON1, STON1-GTF2A1L, STOX1, STOX2, STRBP, STXBP1, STXBP5L, STYK1, STYXL2, SUN2, SUPT3H, SUSD4, SUSD6, SUV39H1, SVIL, SVIP, SWT1, SYBU, SYNE1, SYNGR1, SYNGR3, SYNJ1, SYNM, SYNPO, SYT4, SYTL2, SYTL3, TACC1, TACC3, TACSTD2, TANC1, TAOK3, TAPBP, TAPT1, TARP, TBC1D1, TBC1D4, TBC1D8, TBL1X, TBX15, TBX19, TBXAS1, TCAF1, TCAF2, TCF19, TCF7L2, TCOF1, TCP11L2, TENM4, TERT, TET1, TET2, TEX2, TEX9, TFEB, TG, TGFA, TGIF2, THAP2, THBS1, THBS4, THSD7A, THSD8, TICRR, TIFA, TIGD1, TIGD6, TIMM23, TIMP2, TIMP3, TK1, TLE1, TLE3, TLL1, TLNRD1, TLR5, TM4SF1, TM7SF2, TMCC3, TMEFF2, TMEM100, TMEM109, TMEM116, TMEM117, TMEM121B, TMEM135, TMEM140, TMEM144, TMEM164, TMEM178B, TMEM181, TMEM229B, TMEM38B, TMEM44, TMEM45A, TMEM59, TMEM59L, TMEM62, TMEM63C, TMEM79, TMEM87B, TMOD2, TMPO, TMPRSS13, TMPRSS2, TMPRSS6, TMSB15A, TMT1A, TMTC1, TMTC2, TNFAIP3, TNFAIP8, TNFRSF10B, TNFRSF10D, TNFRSF12A, TNFRSF19, TNFRSF21, TNFRSF25, TNFSF15, TNIK, TNK2, TNS2, TNS3, TONSL, TOP2A, TOP3A, TOPBP1, TOX3, TP53I3, TP53INP1, TPD52, TPM1, TPPP, TPX2, TRAIP, TRANK1, TRERF1, TRIB1, TRIB2, TRIM2, TRIM36, TRIM45, TRIP13, TRNP1, TROAP, TRPC1, TRPM8, TRPS1, TSC22D1, TSHZ3, TSKU, TSPAN10, TSPAN15, TSPAN3, TSPAN31, TSPAN7, TSPOAP1, TSPYL4, TTBK1, TTBK2, TTC21A, TTC23L, TTC39B, TTC9, TTK, TTN, TTR, TUBA1B, TUBA1C, TUBA3D, TUBA3E, TUBB4B, TUBG1, TUFT1, TULP4, TUT7, TXNIP, TYMS, UAP1, UBE2C, UBE2G1, UBE2J1, UBE2L6, UBE2S, UBE2T, UBP1, UCHL1, UFL1, UGDH, UGT2B10, UGT2B11, UGT2B15, UGT2B17, UGT2B4, UGT2B7, UHRF1, UNC13C, USP10, USP36, USP43, USP54, UTRN, UVSSA, VANGL2, VASH1, VASN, VAV3, VGF, VGLL4, VIM, VLDLR, VMP1, VOPP1, VPS13B, VPS26B, VPS37D, VRK1, VTA1, VWA2, VWA7, VWDE, VWF, WDFY2, WDFY3, WDHD1, WDR31, WDR62, WDR76, WDR91, WIPI1, WLS, WNK2, WNT7B, WWC1, WWC2, WWP2, WWTR1, XRCC2, XRCC3, YPEL1, ZBBX, ZBTB10, ZBTB16, ZBTB21, ZBTB24, ZBTB34, ZBTB43, ZBTB47, ZC2HC1C, ZC3H6, ZCWPW1, ZFHX2, ZFHX4, ZFP14, ZFP37, ZFP69B, ZFTA, ZG16B, ZGRF1, ZIC2, ZIC5, ZMAT1, ZMYND12, ZNF117, ZNF18, ZNF219, ZNF25, ZNF251, ZNF277, ZNF334, ZNF354C, ZNF365, ZNF367, ZNF385A, ZNF385B, ZNF391, ZNF415, ZNF462, ZNF467, ZNF483, ZNF484, ZNF493, ZNF529, ZNF552, ZNF571, ZNF596, ZNF624, ZNF629, ZNF648, ZNF652, ZNF671, ZNF674, ZNF695, ZNF703, ZNF706, ZNF711, ZNF724, ZNF726, ZNF730, ZNF81, ZNF827, ZNF850, ZNF879, ZNG1A, ZNG1B, ZSCAN16, ZSCAN30, ZSCAN31, ZSWIM5, ZWILCH, ZWINT, ZYX

Column: jci-134-176709-s026.xlsx-Fig_S1F-GeneSymbol
Genes (29): ARHGAP20, ARHGAP6, BASP1, CBLN2, CHAC1, DDIT3, DHRS2, DMGDH, EDN2, EGR1, ELF5, ELL2, GRIN3A, H1-0, HES7, HGD, HOXA7, KCNC4, LOC128125814, MFSD2A, MYOF, NIBAN1, PROC, SEMA3C, SEMA3E, SFN, SLC45A3, SNCG, TMPRSS2

Column: jci-134-176709-s026.xlsx-Fig_S4D-GeneSymbol
Genes (6): CCNA2, CDK4, MAD2L1, MCM4, MYC, SERBP1

Column: jci-134-176709-s026.xlsx-Fig_S5A_1-GeneSymbol; jci-134-176709-s026.xlsx-Fig_S5A_2-GeneSymbol
Genes (21): KRT10, KRT14, KRT15, KRT16, KRT17, KRT18, KRT19, KRT20, KRT23, KRT4, KRT5, KRT6A, KRT6B, KRT7, KRT75, KRT8, KRT80, KRT81, KRT83, KRT85, KRT86

Column: jci-134-176709-s026.xlsx-Fig_S5B-GeneSymbol
Genes (12): KRT14, KRT15, KRT16, KRT17, KRT18, KRT19, KRT4, KRT5, KRT7, KRT8, KRT80, KRT81

Column: jci-134-176709-s026.xlsx-Fig_S7B-DiscoveRx_Gene_Symbol
Genes (359): AAK1, ABL2, ACVR1, ACVR1B, ACVR2A, ACVR2B, ACVRL1, AKT1, AKT2, AKT3, ALK, ANKK1, AURKA, AURKB, AURKC, AXL, BLK, BMP2K, BMPR1A, BMPR1B, BMPR2, BMX, BRAF, BRSK1, BRSK2, BTK, BUB1, CAMK1, CAMK1D, CAMK1G, CAMK2A, CAMK2B, CAMK2D, CAMK2G, CAMK4, CAMKK1, CAMKK2, CASK, CDC42BPA, CDC42BPB, CDC42BPG, CDK11A, CDK11B, CDK13, CDK14, CDK15, CDK16, CDK17, CDK18, CDK2, CDK3, CDK4, CDK5, CDK7, CDK8, CDK9, CDKL1, CDKL2, CDKL3, CDKL5, CHEK1, CHEK2, CHUK, CILK1, CIT, CLK1, CLK2, CLK3, CLK4, COQ8A, COQ8B, CSF1R, CSK, CSNK1A1, CSNK1A1L, CSNK1D, CSNK1E, CSNK1G1, CSNK1G2, CSNK1G3, CSNK2A1, CSNK2A2, DAPK1, DAPK2, DAPK3, DCLK1, DCLK2, DCLK3, DDR1, DDR2, DMPK, DSTYK, DYRK1A, DYRK1B, DYRK2, EGFR, EIF2AK1, EIF2AK2, EPHA1, EPHA2, EPHA3, EPHA4, EPHA5, EPHA6, EPHA7, EPHA8, EPHB1, EPHB2, EPHB3, EPHB4, EPHB6, ERBB2, ERBB3, ERBB4, ERN1, FER, FES, FGFR1, FGFR2, FGFR3, FGFR4, FGR, FLT1, FLT3, FLT4, FRK, FYN, GAK, GRK1, GRK2, GRK3, GRK4, GRK7, GSK3A, GSK3B, HASPIN, HCK, HIPK1, HIPK2, HIPK3, HIPK4, HUNK, IGF1R, IKBKB, IKBKE, INSR, INSRR, IRAK1, IRAK3, IRAK4, ITK, KDR, KIT, LATS1, LATS2, LCK, LIMK1, LIMK2, LRRK2, LTK, LYN, MAK, MAP2K1, MAP2K2, MAP2K3, MAP2K4, MAP2K5, MAP2K6, MAP2K7, MAP3K1, MAP3K10, MAP3K11, MAP3K13, MAP3K15, MAP3K19, MAP3K2, MAP3K20, MAP3K3, MAP3K4, MAP3K5, MAP3K6, MAP3K9, MAP4K1, MAP4K2, MAP4K3, MAP4K4, MAP4K5, MAPK1, MAPK10, MAPK15, MAPK3, MAPK7, MAPK8, MAPK9, MAPKAPK2, MAPKAPK5, MARK1, MARK2, MARK3, MARK4, MAST1, MATK, MELK, MERTK, MET, MINK1, MKNK1, MKNK2, MST1, MST1R, MTOR, MUSK, MYLK, MYLK2, MYLK4, MYO3A, MYO3B, NEK1, NEK10, NEK11, NEK2, NEK3, NEK4, NEK5, NEK6, NEK7, NEK9, NIM1K, NLK, NTRK1, NTRK2, NTRK3, NUAK1, NUAK2, OSR1, PAK1, PAK2, PAK3, PAK4, PAK5, PAK6, PDGFRA, PDGFRB, PDPK1, PHKG1, PHKG2, PI4KB, PIK3C2B, PIK3C2G, PIK3C3, PIK3CA, PIK3CB, PIK3CD, PIK3CG, PIKFYVE, PIM1, PIM2, PIM3, PIP4K2B, PIP4K2C, PIP5K1A, PIP5K1C, PKMYT1, PKN1, PKN2, PLK1, PLK2, PLK3, PLK4, PRKCD, PRKCE, PRKCH, PRKCI, PRKCQ, PRKD1, PRKD2, PRKD3, PRKG1, PRKG2, PRKX, PTK2, PTK2B, PTK6, RAF1, RET, RIOK1, RIOK2, RIOK3, RIPK1, RIPK2, RIPK4, ROCK1, ROCK2, ROS1, RPS6KB1, SBK1, SGK1, SGK2, SGK3, SIK2, SIK3, SLK, SNRK, SRC, SRMS, SRPK1, SRPK2, SRPK3, STK10, STK11, STK16, STK17A, STK17B, STK24, STK25, STK26, STK3, STK32A, STK32B, STK32C, STK33, STK35, STK36, STK38L, STK39, SYK, TAOK1, TAOK2, TAOK3, TBK1, TEC, TEK, TESK1, TGFBR1, TGFBR2, TIE1, TLK1, TLK2, TNIK, TNK1, TNK2, TNNI3K, TRPM6, TSSK1B, TSSK3, TTK, TXK, TYRO3, ULK1, ULK2, ULK3, VRK2, WEE1, WEE2, WNK1, WNK2, WNK3, WNK4, ZAP70

Column: jci-134-176709-s026.xlsx-Fig_S7B-Entrez_Gene_Symbol
Genes (389): AAK1, ABL1, ABL2, ACVR1, ACVR1B, ACVR2A, ACVR2B, ACVRL1, AKT1, AKT2, AKT3, ALK, ANKK1, AURKA, AURKB, AURKC, AXL, BLK, BMP2K, BMPR1A, BMPR1B, BMPR2, BMX, BRAF, BRSK1, BRSK2, BTK, BUB1, CAMK1, CAMK1D, CAMK1G, CAMK2A, CAMK2B, CAMK2D, CAMK2G, CAMK4, CAMKK1, CAMKK2, CASK, CDC42BPA, CDC42BPB, CDC42BPG, CDK11A, CDK11B, CDK13, CDK14, CDK15, CDK16, CDK17, CDK18, CDK19, CDK2, CDK3, CDK4, CDK5, CDK7, CDK8, CDK9, CDKL1, CDKL2, CDKL3, CDKL5, CHEK1, CHEK2, CHUK, CILK1, CIT, CLK1, CLK2, CLK3, CLK4, COQ8A, COQ8B, CSF1R, CSK, CSNK1A1, CSNK1A1L, CSNK1D, CSNK1E, CSNK1G1, CSNK1G2, CSNK1G3, CSNK2A1, CSNK2A2, DAPK1, DAPK2, DAPK3, DCLK1, DCLK2, DCLK3, DDR1, DDR2, DMPK, DSTYK, DYRK1A, DYRK1B, DYRK2, EGFR, EIF2AK1, EIF2AK2, EIF2AK4, EPHA1, EPHA2, EPHA3, EPHA4, EPHA5, EPHA6, EPHA7, EPHA8, EPHB1, EPHB2, EPHB3, EPHB4, EPHB6, ERBB2, ERBB3, ERBB4, ERN1, FER, FES, FGFR1, FGFR2, FGFR3, FGFR4, FGR, FLT1, FLT3, FLT4, FRK, FYN, GAK, GRK1, GRK2, GRK3, GRK4, GRK7, GSK3A, GSK3B, HASPIN, HCK, HIPK1, HIPK2, HIPK3, HIPK4, HUNK, IGF1R, IKBKB, IKBKE, INSR, INSRR, IRAK1, IRAK3, IRAK4, ITK, JAK1, JAK2, JAK3, KDR, KIT, LATS1, LATS2, LCK, LIMK1, LIMK2, LRRK2, LTK, LYN, MAK, MAP2K1, MAP2K2, MAP2K3, MAP2K4, MAP2K5, MAP2K6, MAP2K7, MAP3K1, MAP3K10, MAP3K11, MAP3K12, MAP3K13, MAP3K14, MAP3K15, MAP3K19, MAP3K2, MAP3K20, MAP3K3, MAP3K4, MAP3K5, MAP3K6, MAP3K7, MAP3K9, MAP4K1, MAP4K2, MAP4K3, MAP4K4, MAP4K5, MAPK1, MAPK10, MAPK11, MAPK12, MAPK13, MAPK14, MAPK15, MAPK3, MAPK4, MAPK6, MAPK7, MAPK8, MAPK9, MAPKAPK2, MAPKAPK5, MARK1, MARK2, MARK3, MARK4, MAST1, MATK, MELK, MERTK, MET, MINK1, MKNK1, MKNK2, MST1R, MTOR, MUSK, MYLK, MYLK2, MYLK3, MYLK4, MYO3A, MYO3B, NEK1, NEK10, NEK11, NEK2, NEK3, NEK4, NEK5, NEK6, NEK7, NEK9, NLK, NTRK1, NTRK2, NTRK3, NUAK1, NUAK2, OXSR1, PAK1, PAK2, PAK3, PAK4, PAK5, PAK6, PDGFRA, PDGFRB, PDPK1, PHKG1, PHKG2, PI4KB, PIK3C2B, PIK3C2G, PIK3C3, PIK3CA, PIK3CB, PIK3CD, PIK3CG, PIKFYVE, PIM1, PIM2, PIM3, PIP4K2B, PIP4K2C, PIP5K1A, PIP5K1C, PKMYT1, PKN1, PKN2, PLK1, PLK2, PLK3, PLK4, PNCK, PRKAA1, PRKAA2, PRKACA, PRKACB, PRKCD, PRKCE, PRKCH, PRKCI, PRKCQ, PRKD1, PRKD2, PRKD3, PRKG1, PRKG2, PRKX, PRP4K, PTK2, PTK2B, PTK6, RAF1, RET, RIOK1, RIOK2, RIOK3, RIPK1, RIPK2, RIPK4, ROCK1, ROCK2, ROS1, RPS6KA1, RPS6KA2, RPS6KA3, RPS6KA4, RPS6KA5, RPS6KA6, RPS6KB1, SBK1, SGK1, SGK2, SGK3, SIK1, SIK2, SLK, SNRK, SRC, SRMS, SRPK1, SRPK2, SRPK3, STK10, STK11, STK16, STK17A, STK17B, STK24, STK25, STK26, STK3, STK32A, STK32B, STK32C, STK33, STK35, STK36, STK38, STK38L, STK39, STK4, SYK, TAOK1, TAOK2, TAOK3, TBK1, TEC, TEK, TESK1, TGFBR1, TGFBR2, TIE1, TLK1, TLK2, TNIK, TNK1, TNK2, TNNI3K, TRPM6, TSSK1B, TSSK3, TTK, TXK, TYK2, TYRO3, ULK1, ULK2, ULK3, VRK2, WEE1, WEE2, WNK1, WNK2, WNK3, WNK4, YES1, ZAP70
